Paper: PMC6242708
Gene lists read by software from the paper's tables and supplementary files (Rummagene). Names were converted to human gene symbols, whatever the organism studied; row order is not kept.

Column: mmc3.xlsx-aWT_vs_aKO-GENE
Caption: CH12 cell lines by RNA sequencing (RNA-seq) (Figures S5A and S5B; Tables S2 and **S3**)  Table S3. Chromosome Organization Gene Set Enriched in Zmynd8-KO CH12 Cell Lines, Related to Figures 1 and S5
Genes (62): PRDM4, AHCTF1, KDM4A, ELP4, CECR2, TSPYL5, DAPK3, ATXN7L3, CHD1, HMGA1, MSH4, CHMP1A, ARID4A, PRKAA1, RECQL5, RAD50, POLD4, FBXO4, RTF1, H1-8, SMARCB1, HDAC8, KDM2B, FBXW7, CENPV, ASXL1, ZFPM1, NEK2, PADI2, LIG4, NR3C1, TOP2B, USP15, EZH1, CHD3, MYB, ESCO1, TADA2B, SMG6, CHD4, DPF3, SIRT6, SUZ12, PKN1, UBE2A, ACD, RCC2, BAZ1A, ARID5B, CLIP1, TLK1, MSL1, GEM, SP100, XPC, KDM4C, H2BC21, IRF4, MTHFR, RECQL, DIS3L2, PSME4

Column: mmc3.xlsx-WT_vs_KO-GENE
Caption: CH12 cell lines by RNA sequencing (RNA-seq) (Figures S5A and S5B; Tables S2 and **S3**)  Table S3. Chromosome Organization Gene Set Enriched in Zmynd8-KO CH12 Cell Lines, Related to Figures 1 and S5
Genes (87): CHD1, SMC2, HDAC4, NAP1L1, ARID4A, DIS3L2, KDM4A, JARID2, HELB, MSH3, H2AC4, ESCO1, TDRD3, MYSM1, NCAPG2, MSH4, SIRT1, SUZ12, ING5, NEK2, PCNA, IRF4, EZH1, MSH6, PRDM4, HMGB2, KDM4C, PRDM9, USP15, MYB, AHCTF1, NR3C1, RAD51C, MACROH2A1, BABAM2, SMYD3, ZFPM1, TOP2A, SMC4, TSPYL5, POLD4, LIG4, DEK, JAK2, RECQL5, TOP2B, KDM4B, RLF, PADI1, ATXN7, RFC1, EPC2, KIF23, CECR2, XRCC5, NUF2, BRCA1, SUPV3L1, SMG6, NCAPD3, RTF1, MCM6, SIRT7, CHD4, RBL1, BAZ1B, XPC, TLK1, MSH2, PHF19, YEATS4, TAF1, MTF2, CHMP1B, DCLRE1C, RPS27, GEM, USP3, RAD50, PRKAA1, VPS4B, DPF3, NUP107, KDM5A, CLOCK, ZBTB1, CTCF
